Paper: PMC12570911
Gene lists read by software from the paper's tables and supplementary files (Rummagene). Names were converted to human gene symbols, whatever the organism studied; row order is not kept.

Column: jitc-13-10-s002.xlsx-S_Table_1-Unnamed_1
Genes (9): ADGRL3 KCNH1 SHISA9 SACS PPFIBP1 LRRIQ1 VWA8 OSBPL3 MYO1B

Column: jitc-13-10-s003.xlsx-S_Table_2-Unnamed_3
Genes (25): VWA8 PCCA KCNH1 OSBPL3 PACRG OSBPL6 TRIM71 DCBLD2 ANO5 PPFIBP1 ROBO1 SACS ADGRL3 GLIS3 MYO1B RGMA CDH6 CTLA4 LRRIQ1 CDH2 SEMA5A CDH7 SHISA9 MICA MYH3

Column: jitc-13-10-s009.xlsx-S_Table_8-Supplemental_Table_8_Blood_gene_expression_signatures_in_risk_vs_non-risk_genotypes
Genes (676): CCDC78 RPL36 STAP2 RSAD2 NTN5 CYP2D6 PDGFC LPCAT2 WNT3 TTN LZTS3 GNB4 PRRG1 MERTK HK2 MYO1E CTTNBP2NL DNLZ IL23A ADM5 TRIB2 KCNE1 PLEKHA7 SLC2A11 SLC16A10 EPDR1 ADGRD1 TNFSF9 NLRP6 RASGRP3 ZDHHC11 GLB1L SIRPA CLEC12A WHRN PICALM FNDC3B ARRDC4 GPER1 NPIPA7 UBAP1L AEBP1 BAIAP3 PAWR OSBPL11 TBXA2R RBFOX2 KRTCAP3 PRLR ZNF285 BACE2 LTBP3 SIGLEC15 OCIAD2 RORC NBL1 CPM PCED1B GPR141 GPR183 LILRB3 CDH24 FNDC11 ZNF331 RPS21 ZNF418 CFAP44 SLC27A5 CCNL1 CXCR4 STAP1 SERTAD1 CCL3 KLF4 TMEM121B RPL34 CD164 PLD1 MICOS10-NBL1 TMOD3 MARCHF3 CELF6 ZCCHC18 MCOLN3 STXBP1 CD19 ZDHHC20 LYPD3 EEIG1 NHSL2 UTS2 HIPK3 NELL2 CENPV LIMS2 MDK PDE9A BOK MYBL2 TSPYL2 OGFRL1 BRSK1 ZNF667 LRRC24 ANXA2R LAMP2 IFI44L OSBPL10 CPED1 JAK2 IL1B PDGFRB QTRT1 RET NIBAN3 EGFL8 ZNF804A HSPB1 TRIQK DDIAS RHPN1 ADAMTS5 CYBB SKAP2 ELAPOR2 FFAR1 CERCAM ZNF577 DERL3 COL8A2 RPGRIP1 BMPR2 GNRH1 RBM11 NT5C3B RPS28 ABCA10 SPON1 MPEG1 EBI3 HAGHL FLT3LG POU2AF1 ABCB9 ERMN METRN PPM1H RNFT2 ISYNA1 UBQLNL GAMT S100P TAMALIN ANKRD50 NT5E NFKBIZ CD248 SLC5A10 SAMD12 TOMM7 SPOCK1 KRT7 DGCR6 MORN4 HLF AK1 MAFF CYP4F22 PBX4 AGMAT TNK1 DIRAS1 FAM131B CCDC167 EFCAB12 SYCE1L RNF207 LTK BCAS4 CXCL2 PGGHG SCN3A CXCR5 TLR8 TDRD12 ASIC3 BEND5 CD36 QSOX2 SNAI1 FAM209A ZNF793 SELENOM ITM2A C15orf62 BEX5 C17orf67 PPP1R14A ZC3H12C ZFHX3 LAMB3 MAP7 IPMK MITF PYGL KL AMN DGKK DOCK4 CD52 CR2 STRBP SEPTIN1 ACSL4 BOLA2B TBKBP1 MMP28 ENPP4 CAST E2F5 PNPLA1 SATB2 CCDC13 EGR2 RPS29 CCDC125 PF4V1 ARHGAP31 DNAH6 PIK3R2 PHACTR2 AMY2B LRGUK CD200 OSBPL8 TAS2R14 ASAP3 AQP3 H4C11 SGK1 ZNF415 DDX60 IZUMO4 ZNF433 PCSK1N USP18 RPS19 KIR2DS4 ECHDC2 SNURF EPHB2 KCTD12 LTB KRT18 GNG7 OTOF ZC3H12D ID3 SMDT1 CATSPER2 AP1M2 CNKSR1 LY75 DPY19L1 DDX11 IFI44 ADAMTSL5 AKAP12 DOCK1 RGCC ZNF875 IGFBP7 HYI PALM PPP1R17 PTPRB HBA2 TSHZ3 PLXDC2 ASNS EIF2AK2 FCMR SNX10 TMEM231 SOCS1 LYSMD4 EDA2R KLLN CALCRL CPPED1 CARMIL2 SLC29A2 KIF13A CRIM1 SLC7A5 BACH2 ABLIM2 CHI3L2 PLPP5 CCNE1 ANO9 MYH7B TUBB2A ZSCAN18 ABCC6 NIBAN1 NR4A2 OAS3 ZNF229 ZNF471 PYGM ICOSLG GPRASP1 ACTR2 ZNF883 BEST4 DIPK1B ZNF461 CD69 ELL3 TNFAIP3 MEGF9 ZNF814 BLNK ZNF548 FOSL1 ADTRP RPL21 TNFRSF13C CMTM1 GAS7 LSR SAMD9 NEK6 C1QTNF6 TMEM198 TP53INP2 CNR2 LEF1 TXNRD3 PPM1N STMN3 MAN1A1 PRSS57 PPP1R3E CREB5 FZD3 FAM124B SLC22A15 ESR1 WDR19 ADGRG6 SLC25A24 CLEC12B MAPK11 SBDS MPP7 RPS27A ZNF540 SPAG16 DPYSL2 TMEM238 CACNB4 MATN2 CLIP3 PLK2 ZNF223 WDFY3 MZB1 ABHD14A-ACY1 DKK3 PRRG4 CD300LB ENO3 FBN2 CLEC11A RASGRF1 HPCAL4 ZNF697 MANSC1 FCER2 FLT1 PASK PPM1L PLBD1 CD79A PLB1 TNFRSF13B FMOD VAMP1 CEP70 NEIL2 QKI RPL36A GAL3ST4 DYNC2I2 TPBG FOSB CD302 CLNK KDF1 SLC7A6 AEN GPX3 BHLHE41 CLEC17A BICDL1 CPD RGS1 ZNF497 CRYGS MAP3K8 TSPAN2 FXYD1 ITSN1 PJVK TTC24 GSDMB ARPIN BAIAP2L2 SYN1 B4GALT6 GCNA PCSK4 DTX1 KCNJ15 AMT FADS3 DZIP1L KCNE3 SOCS6 DUSP4 DSEL SPATS2L IMMP1L NME1-NME2 AZU1 RHOH PTP4A3 SNTB1 GOLGA7B FCGR3B BTLA ANKS3 AVPI1 RPS12 MPO CABP4 ZNF14 TNS3 HS3ST1 PLCB1 COQ10A PLD6 JAZF1 MBOAT2 BCL7A SHISAL2A SCAMP1 SPEG TMEM156 SUSD2 FAR2 WNT10A SPRY1 SCNN1D VCAN PIGR CLCF1 KCNH8 TAS2R20 HIP1R SLITRK4 RTN1 B4GALNT3 OXNAD1 CXCR2 MTSS2 IGFBP6 ARHGAP44 TCTN1 LCN10 ABCB4 IGFBP4 IQCK DPYD EVI2B RGPD6 IL10 SLC2A9 DSC2 FAM229A NPIPB6 ZNF135 GRAP ATG9B FGL2 ST6GALNAC3 TNFRSF25 MRNIP NPR2 LRRN3 EID3 SEMA6C SOX12 GOLIM4 TBC1D3 CD27 CRYBB2 PRRT2 S100A13 WNT7A SHTN1 NMB SAXO2 CDCA7L SCML1 FXYD2 BLTP3B ACY3 SLAMF1 FCRLA DDO SH2D3A SGCD CKB ARL4A C2orf92 HOOK3 TEAD2 FCRL2 APOBEC3B MAL CDKN1C LILRB5 CCDC34 HDAC9 ZBTB32 P2RX5 BEX2 SIGLEC1 TCL1A TSTD1 FAM184A PLAAT3 STAMBPL1 NAT14 CMPK2 DGKA ZNF439 METAP1D PMEPA1 INSL3 ZNF154 RASD1 N4BP3 LIN7A MAML3 MS4A6A MC1R CHD5 GIPC3 PKIG ZNF571 MOK DCBLD2 MYH10 NEBL SYNJ2BP-COX16 NOSIP SLC6A16 ST8SIA1 CCER2 FGFRL1 ADORA3 SIK1 RPLP2 SLC25A34 ZNF382 RUFY4 FAM20C NECTIN1 ZNF90 SLC8A1 ATP6V0E2 IL13RA1 CD70 NPIPA2 TOP1MT BAHCC1 ZCWPW1 MIF CD24 GPR18 CD72 PDE7A RPS4X CEP15 BACH1 SNX22 FN1 SCART1 BLK CRISPLD2 NHS CCR6 CCDC191 KLHL14 SYT17 ATP9A OCM KCNJ14 UBALD2 ABTB2 DUSP5 LRP1 RAB39A CD79B TMEM120B CDHR3 MYO7A ENO2 COL11A2 ISM1 PSD TMEM144 PIK3R3 FXYD7 TOP6BL CNN3 SERINC2 PALLD RNF212 AZIN2 MXRA8 SMIM39 TNFRSF4 CCDC170 ANGPT1 CPNE8 XCL2 C12orf42 OAS2 CD83 PNMA3 CCR7 SPTLC2 TRAF4 NPDC1 GLS2 ENPP2 LRRC56 HID1 CFAP410 TRAF5 VMO1 IL11RA PLXNC1 ST8SIA6 DCANP1 RGL4 MACROD2 SLCO4C1 AREG CTLA4 TCAP NPIPB11 IQCN RHD GRAPL AXL TPM2 ZFP28 ZDHHC23 DNAJB1 ATF3
